Gene lists read by software from the paper's tables and supplementary files (Rummagene). Names were converted to human gene symbols, whatever the organism studied; row order is not kept.

Genes (42): TESC, WNT5A, MAP3K1, SLC41A2, NR5A2, MICU3, TAX1BP3, TSPAN4, FRMD3, ACAT2, PDGFB, ZFAND5, INHBB, SMOC1, INHA, CADM2, GALC, CA10, FBN2, CLTA, DMRT1, ALDH2, SOX9, AMH, NEBL, RTN4, CTNNAL1, PARVB, AGXT2, SERPINI1, TTC9, GASK1B, PRXL2A, STON1, ELOVL5, AGPAT4, BTBD3, OSBPL9, PAK1, PGD, WWTR1, TNFRSF11B
Column: 41598_2020_77094_MOESM7_ESM.xlsx-Table_S4-Unnamed_0
Caption: Supplementary tables

Genes (27): SLC6A6, FOXL2, SMYD1, GAS6, STMN2, TNFSF10, CTSO, FSHR, MAP1B, NTN1, FGFR3, FNDC1, CHGB, DIO3, PDLIM1, EPCAM, DBH, ADGRG1, HHIPL2, GXYLT2, ASCL2, METTL27, GREB1, PCP4, CAVIN1, RTN1, ELN
Column: 41598_2020_77094_MOESM7_ESM.xlsx-Table_S5-Unnamed_1
Caption: Supplementary tables

Genes (7): FOXL2, HEMGN, CYP19A1, AMH, NR5A1, DMRT1, SOX9
Column: 41598_2020_77094_MOESM7_ESM.xlsx-Table_S6-Unnamed_1
Caption: Supplementary tables

Paper: PMC7705726
